Gene lists read by software from the paper's tables and supplementary files (Rummagene). Names were converted to human gene symbols, whatever the organism studied; row order is not kept.

Genes (6): BTK, EGFR, ERBB2, GAPDH, ITK, JAK3
Column: pharmaceutics-16-01377.nxml-Table_1-Gene

Paper: PMC11597583
